Paper: PMC7959927
Source: Rummagene, which extracts columns of genes from supplementary tables. Genes are given as human symbols even where the study used another organism, and not in the table's order.

Column: BMRI2021-5692039.nxml--Target
Caption: with other nodes have been reported in various kinds of literature regarding bone trauma. **Table 2**  Action view of functional targets of ABR attained via STITCHFOSMAPK8MAPK9BCAR1TIMP2IL6RATF2PTPN1NCOA3MAPK10
Genes (13): CCL2, CMA1, CTSB, CYP1A2, ESR1, IL6, MAPK14, MMP1, MMP2, MMP3, PLA2G1B, SRC, ZFP36

Column: BMRI2021-5692039.nxml--Target_1
Genes (13): ALOX5, ATF2, BCAR1, FOS, IL6R, JUN, MAPK10, MAPK8, MAPK9, NCOA3, PTGS2, PTPN1, TIMP2

Column: BMRI2021-5692039.nxml--Targets
Genes (10): ATF2, BCAR1, FOS, IL6R, MAPK10, MAPK8, MAPK9, NCOA3, PTPN1, TIMP2
